Paper: PMC9047373
Source: Rummagene, which extracts columns of genes from supplementary tables. Genes are given as human symbols even where the study used another organism, and not in the table's order.

Column: 13046_2022_2365_MOESM1_ESM.docx-4-Gene
Caption: (Suwon, Republic of Korea). Patient demographics and clinical characteristics are presented in Additional file **1**  Additional file 1: Table S1. Demographics and clinical characteristics of patients. Table S2. Primer sequences. Table S3. Primary antibodies. Table S4. Secondary antibodies. Table S5. ROC results of 47 autoantibodies. Table S6. Univariate and multivariate Cox regression analyses of factors associated with overall survival. Table S7. Univariate and multivariate Cox regression analyses of factors associated with progression-free survival. Table S8. Univariate and multivariate Cox regression analyses of factors associated with disease-free survival. Table S9. Univariate and multivariate Cox regression analyses of factors associated with disease-specific survival
Genes (44): NFIX, PGK1, CHD4, ACBD6, WASF2, MAP4, TCOF1, TMPRSS2, PRH1, EHD2, PDIA2, APH1A, PPP2R1B, MUCL3, TTC1, MED4, IZUMO4, RHOXF2, STAT4, DRICH1, PDZRN4, PUF60, BRD9, TMEM163, P3H4, GPD1, MTMR3, SFT2D2, ASAP2, KLK5, HAO2, ZCCHC7, CCT5, ARHGEF16, DMP1, NAP1L5, TSNAXIP1, RNF25, TMPRSS4, CUTA, COQ9, OGFR, DR1, ATP5F1B
